Paper: PMC8374104
Gene lists read by software from the paper's tables and supplementary files (Rummagene). Names were converted to human gene symbols, whatever the organism studied; row order is not kept.

Column: fonc-11-700234.nxml--Genetic_mutation
Caption: TP53(HR, 3.946; 95% CI, 1.369~13.374; P=0.011) and DNMT3A (HR, 2.291; 95% CI, 0.993-5.289; P=0.052, **Table 2**)  Genetic mutations at diagnosis for survival outcomesASXL1DNMT3ANPM1TET2U2AF1NRASRUNX1ETV6TP53
Genes (9): DNMT3A TET2 U2AF1 NPM1 NRAS ETV6 TP53 ASXL1 RUNX1
